Source: Rummagene, which extracts columns of genes from supplementary tables. Genes are given as human symbols even where the study used another organism, and not in the table's order.

Genes (536): PSMD11 PRMT1 ENO1 GPI EIF6 RPN2 EIF4A3 MACROH2A1 UCHL1 ARCN1 SNRPC HMGB2 RPS15 AHSA1 COPG1 DHX9 RPL23 RPL19 HSD17B12 TFRC SDHA WARS1 SF3B2 ABCE1 LRRC47 HNRNPL S100A6 TCF20 TALDO1 CDK9 RPL3 TXN ATAD3B RPL32 SUB1 RPS19 LUC7L2 CCT8 NGDN YWHAQ PFKP WDR1 CLTC DDOST COL1A2 PAICS SEC61B MAT2A SNRPD1 ATP5F1A RPSA RPL23A PCBP1 HLA-B PDIA3 HNRNPDL HSP90AB1 EDF1 STAU2 SRP14 SRPRB RPS17 RPL4 MARCKS SERF2 BUB3 HSP90B1 RPL18A PHGDH GSTP1 FDPS RPL28 PDHB SMARCA5 SF3B3 CCT2 PTBP1 MLKL G3BP1 RPS20 RPS9 SRRM1 DDX6 THRAP3 MAPRE1 ASNS ATG9A YBX1 PABPN1 STT3A SFPQ PSMC6 PSME2 RPS7 PRKDC YBX3 CCT6A SPARC TMT1A SLC25A1 LSM14A THUMPD1 DCD EIF3A RPS16 HNRNPF RPS3A NAA50 MAP4 PKM VIM FMOD PSMD12 DHFR RPS15A EIF4G1 PGK1 SLC25A4 YWHAZ RRP12 EIF3J RPS13 AIFM1 RPL7 RPL35A YWHAG PRPF19 PTGR3 CAPZB PSAT1 MEPCE TRIM25 SLC3A2 VDAC1 PSMD2 PA2G4 ACTR1A LAP3 VAPA CPNE3 SRP68 ILF2 PDIA4 EIF3B NOP56 NAA10 H4C1 PLP2 PSMB4 TRA2B NUMA1 RUVBL2 TGM3 RER1 MCM3 TRIM28 SNRPD3 RPL8 SLC1A5 TMA7 ZC3HAV1 ELOC PSMB5 EXOSC6 RAN TARDBP SLC25A11 CISD1 RRP1B RPL31 HSPA8 CCNT1 RPL11 DPM1 WDR37 RTCB RPL10A LDHB YWHAB HADHA HNRNPA2B1 NACA IARS1 EIF3I AARS1 POLR2H RPS12 RPL27 FLNA TIMMDC1 FN1 HNRNPA0 RPL5 SSBP1 ALYREF TUFM COPB2 UPF1 EPRS1 NAP1L4 RPL9 TXNDC5 CALU TBC1D1 EIF4B PTGES3 ARHGEF2 WDR43 PSMC1 CAPZA2 PSMC4 VPS35 PYCR1 SLIRP PFKL BRI3BP SRP9 LMNB2 SNRNP70 U2AF1 PNP DDX10 RPS6 CALR DDX5 SBDS RPL21 TMED10 GRN PSMD6 PSMA6 VDAC2 EIF3E PSMA1 SERPINH1 SLC25A3 PRDX1 DECR1 NUCLEOLIN NDUFC1 SRSF1 ARF4 EIF2S2 MDH2 MDFIC PDCL3 IMMT HDAC1 RPL36 LARP7 HNRNPD CORO1A SEMA4D GANAB QPCTL GAPDH C18orf63 JUP DNAJA1 RPS18 ELAVL1 AIMP2 PHB2 CBX5 LRPPRC TBCB MCCC1 IQGAP1 DHX15 EEF1G RPS29 SMC4 PRRC2C RPL29 RPL18 HYOU1 HSP90AA1 DLAT IDH2 COL1A1 MDH1 RPL38 FHL1 MRPL11 TPM3 ISG20 PSME1 ATP2A2 RPS25 LAMB1 ALDOA KIF5B FBXO22 AGK GTF2I PRPF8 RAB21 RARS1 PSMC3 NME1 MATR3 PSMB1 RPS23 TPR RPS5 PPIA COL6A2 AP2B1 SFXN3 ACAT1 TARS1 CCT3 EEF2 HP1BP3 LSP1 GNL3L RPL13A YARS1 TPI1 CCT7 SPTBN1 CDK1 FBL RPL35 CFL1 TRIM21 RPL7A LRRC59 PHB1 BGN TM9SF3 HNRNPUL2 SLC25A10 KPNB1 VCP PDAP1 RACK1 TBL2 SEC23B RSL1D1 XRCC6 SND1 ERAP1 PCK2 RBBP4 RTTN RRBP1 HLA-C LMNB1 NAMPT PPIB FUS DBN1 TCP1 CHTOP P4HB GATAD2B LYAR LMNA RPS24 IMPDH2 UQCRC2 PPP2R1A CDC37 FH GCN1 TAF15 ATAD3A ADAR PSMA5 HNRNPUL1 HNRNPA3 RPL6 XRCC5 PDLIM1 KHDRBS1 ATP5PO RPL30 RALY SNRPA KARS1 ABCF1 DDX47 RPL15 RUFY3 LMAN1 EIF4A1 RPS4X OGDH RPL22 SF3A1 NAT10 WDR81 ASS1 SHMT2 PSMB2 ACTR2 DNAJB11 RUVBL1 SF3B1 BCAP31 BST2 VARS1 PSMA3 ATP5PB DDX1 DEPTOR COPB1 COX4I1 KRR1 COPA PUF60 SSR4 DNAJA2 AATF NARS1 SYNCRIP RPL27A WDR91 HEXIM1 HNRNPK SEC11A FABP5 LONP1 EXOSC4 PARP1 SNRPA1 RPS3 UQCRQ FUBP3 NSF CCT4 GMPPB KCNAB2 NPM1 EML4 NOL10 UTS2 CANX FEN1 SNRPD2 FASN MTHFD2 RPL14 EIF2S1 HSPD1 USP7 RPS14 GTPBP4 HNRNPR SLC25A5 SCAMP3 H1-10 DDX46 ZNF207 ZYX DNAJC19 RPS2 RPN1 MCCC2 PRKCSH NOM1 HSPA9 CHCHD1 HPRT1 HADH DNAJC9 RCC2 HSPA5 LDHA CAPRIN1 IGF2BP3 ATP5F1B RPL34 CDO1 RPS8 ALDH1L2 PRDX4 ATP5MG PKP2 LAMP1 HNRNPM ALDH1L1 PIN4 SERBP1 EEF1D YWHAH NONO SPTAN1 TLN1 CAPZA1 ATP5F1C TIMM44 U2AF2 EIF3H CCT5 EIF3D FARSA IL33R CHCHD3 HNRNPU EIF5B ETFB PCMT1 ARF5 DDX17 RPL17 GSTO1 MTA2 NMT1 TECR DSG1 SFXN1 DDX21 RPL24 SLC16A1 FAU TMEM109 HSD17B4 SRSF3 RPL12 MYO6 YWHAE RPS11 PABPC1 ACTN4 AHCY PSMC2 ILF3 RPL13 CYC1 PDIA6 DARS1 TMX1 EWSR1 H1-5
Column: EMBJ-41-e109711-s009.xlsx-Dataset_EV1-Gene_names; EMBJ-41-e109711-s009.xlsx-Dataset_EV1-Gene_names_1
Caption: identified many essential components of the paraspeckle (Fox et al, 2018; Fig 1B; Dataset **EV1**)  Dataset EV1  Click here for additional data file

Paper: PMC9670196
